Paper: PMC9522456
Gene lists read by software from the paper's tables and supplementary files (Rummagene). Names were converted to human gene symbols, whatever the organism studied; row order is not kept.

Column: 12032_2022_Article_1825.nxml--Antibody
Caption: a tube with anti-CD45 APC-H7, anti-CD14 APC, anti-CD16 PECy5, and anti-CD56 FITC antibodies (Table **2**)  Features of the antibodies used for immunophenotypingCD14CD16CD45CD56CD64CD80CD86HLA-DR
Genes (6): CD14, CD80, CD86, FCGR1A, NCAM1, PTPRC
